Source: Rummagene, which extracts columns of genes from supplementary tables. Genes are given as human symbols even where the study used another organism, and not in the table's order.

Genes (248): ABCA10, ABCA12, ABHD14B, ACACB, ACAT1, ACSL6, ACY3, ADH1B, ADM, ADRB2, AGRN, AK3, AKR7L, ALAD, ALDH2, ALDH5A1, ALDOA, AMY2B, ANG, ANGPT2, ANKRD24, AP1M2, AP1S3, APLNR, APOL6, AQP10, ARHGEF26, ATP1A1, ATP1A2, B3GALNT1, BAAT, BAIAP2L2, BAK1, BPHL, BZW2, C12orf56, C12orf75, C1R, C1RL, C1S, C3, C3orf52, C5, C9orf72, CA9, CAT, CBLN3, CBS, CCDC146, CCDC159, CCNJL, CDC14B, CDCA7, CEP55, CFB, CFHR4, CFI, CFP, CHRNA5, CLMN, CLU, CPEB2, CPEB3, CPS1, CRHBP, CSTPP1, CUX2, CYP27A1, CYP2A6, CYP4F2, DAAM2, DAB1, DAO, DBH, DCAF8, DEPDC5, DHTKD1, DNASE1L3, DPYS, DUSP10, ECHS1, ECI2, EDNRB, EGF, EGLN3, EHHADH, EMCN, ENO1, ENTPD2, EXOC3L4, FABP6, FAM149A, FAM20A, FAM24B, FAN1, FAT4, FBLN2, FBP1, FHIP2A, FHOD3, FKBP1A, FLNC, FMO2, FMO3, FOLR1, FXYD6, GBP7, GHR, GIMAP1, GIMAP5, GIMAP6, GIMAP7, GIMAP8, GNG7, GNPDA1, GPD2, GPLD1, GPM6A, GRHPR, GTF3C6, HADH, HAGH, HERC1, HMGA2, HOXC6, HPR, IFIT5, IGSF3, IL27, IQGAP2, ITGB6, JAM2, KCNF1, LCAT, LDHA, LEAP2, LILRB5, LIMS2, LMO2, LRRC2, LRRC3, MARCKSL1, MASP1, MAST3, MBOAT7, MIA3, MLYCD, MMP1, MMP12, MTHFD1, MYH3, MYO1B, NAALADL2, NCAPG, NDRG1, NDRG2, NFIX, NHSL3, NLRP6, NPTX1, NR3C2, NTN1, PAEP, PAN2, PCK2, PDK4, PFKFB1, PFKFB4, PGK1, PGRMC1, PLA2G5, PLGLB1, PNCK, PON1, PPP1R3B, RAB6B, RAC1, RAMP3, RASGRP2, RBP5, RCAN1, RDH5, REPS2, RHBDL2, RNF125, RNFT2, RORA, RORC, RPF2, RUNDC3B, S1PR1, SAR1B, SARDH, SCP2, SEL1L, SELP, SERPING1, SFN, SHMT1, SLC16A2, SLC25A30, SLC27A2, SLC2A1, SLC35E4, SLC41A2, SLC46A3, SLC6A13, SLCO2A1, SLCO2B1, SMARCA2, SMOX, SNED1, SNRK, SNX7, SPRING1, SRL, ST3GAL6, ST6GALNAC4, STEAP4, STX1A, STX1B, SYNPO2, SYVN1, TAT, TBC1D30, TCP10L, TFR2, TIAM1, TM6SF2, TMEM220, TMEM54, TNFRSF11A, TPRG1, TRNP1, TTC39A, TTPA, TTR, UPB1, UQCRH, VTN, XAF1, ZCCHC24, ZKSCAN1, ZMAT1, ZNF181, ZNF385B, ZNF441, ZNF75D
Column: Table_1.xlsx-Supplementary_Table_4-Supplementary_Table_4_Differentially_expressed_genes_between_different_hypoxia_states_associated_with_survival; Table_1.xlsx-Supplementary_Table_8-Supplementary_Table_8_Normalize_expression_of_251_DEGs_in_Tongji_cohort
Caption: melanoma with anti-PD-1 antibodies (21). The basic information of the datasets is summarized in **Table S1**  Click here for additional data file

Genes (695): AARS1, ABCA1, ABCA12, ABCA9, ABCB11, ABCB4, ABCC1, ABCC4, ABCF2, ABCG5, ABCG8, ACADL, ACOX2, ACSL5, ACSM5, ACTBL2, ADAM19, ADGRF5, ADORA2A, AFF1, AGAP3, AGT, AHSG, AIP, ALDH8A1, ALDOB, ALX1, ANGPT1, ANKRD1, ANKRD27, ANKRD9, ANKS1B, ANPEP, ANXA2, ANXA9, APLNR, APOC2, APOC3, APPL2, AQP5, AQP9, ARHGEF2, ARHGEF25, ARHGEF38, ARHGEF4, ARHGEF40, ARID3A, ARPC1B, ARRB1, ARRDC2, ART4, ASB1, ASCL2, ASGR2, ASPA, ASZ1, ATM, ATP10A, ATP10B, ATP11A, ATP1A1, ATP6V1C1, AUH, AXDND1, B3GALT5, BAK1, BCL9L, BHMT, BLNK, BLVRA, BMAL2, BTG4, BTRC, BUD31, C4BPA, CA13, CAB39, CALHM3, CAMKK1, CARD18, CASQ2, CASS4, CAV1, CBFB, CBY2, CC2D1B, CCDC102A, CCDC50, CCDC62, CCDC83, CCN1, CCNT1, CD14, CD58, CD86, CD93, CD96, CDC42BPG, CDCA7, CDH1, CDH17, CDH9, CDK3, CDK5RAP1, CDKN1A, CDO1, CDR2L, CDX2, CEACAM16, CEACAM3, CEBPB, CEP152, CEP350, CHD3, CHI3L2, CHIA, CHID1, CHMP4C, CHRNA6, CLCN1, CLDN15, CLDN18, CLIC1, CLK2, CLP1, CLSTN3, CMKLR1, CNIH4, CNTN2, COCH, COL11A2, COL1A2, COL7A1, COPS4, CORO1B, CORO1C, COX10, COX19, CPA6, CPD, CPN2, CRB3, CREB5, CRIP2, CSGALNACT2, CSNK1E, CTHRC1, CTLA4, CUL9, CXCL14, CXCL5, CYBA, CYS1, DAB1, DAPK1, DBNDD2, DCPS, DCTN2, DDIT4L, DDR1, DDX31, DEFB136, DERL1, DGUOK, DHX16, DLG2, DLGAP1, DMRT3, DUSP5, DYM, DYNLL1, DYRK2, DYSF, E2F6, ECHDC3, EEIG2, EIF2AK2, EIF4E1B, ELK4, ELOVL2, EMB, EMID1, ENGASE, EPB41L1, EPHB3, EPHX1, EPHX2, EPM2A, ERN1, ESR1, ESR2, ESRRG, ETS2, EVA1A, EVI5, EXT1, F11R, FAAP100, FABP6, FAM110B, FAM180A, FAM186A, FAM78B, FAM81B, FBLIM1, FBXL2, FBXO4, FCGBP, FEZ2, FGD3, FIP1L1, FKBP8, FOSL1, FOXK1, FOXP4, FUOM, FUT8, FXYD1, FXYD2, G0S2, GC, GIT1, GLDN, GLIS1, GLP2R, GLRX, GNB5, GNG12, GOLPH3L, GPD1, GPN3, GPNMB, GPR35, GPR62, GRB7, GREB1, GREM2, GRM7, GSN, GTPBP4, H3C8, HDGFL1, HEBP2, HEPACAM2, HGF, HHAT, HIBADH, HLA-DOA, HMGB1, HOXA2, HOXA4, HOXA5, HOXA7, HOXB1, HOXB2, HOXB3, HOXB4, HOXC4, HOXC8, HOXD4, HPCAL1, HPR, HPX, HRCT1, HSPA2, HTR1F, IFI16, IGF1, IGF2BP2, IL1B, IL27, IL6R, IMMP2L, INAVA, INHBC, IRGC, ITGAE, ITGBL1, ITPA, IVNS1ABP, IZUMO4, JMJD8, JOSD1, KCNA3, KCNE4, KCNG4, KCNMB2, KCNS1, KDELR3, KIAA0319L, KIAA1143, KIF15, KLHL33, KLHL42, KNG1, KRT19, KRT31, KRT36, KRT6A, KRT78, KRTAP1-3, KRTAP1-5, KRTAP2-2, KRTAP20-4, KRTAP22-2, LANCL2, LARP6, LGALS12, LGALS3BP, LGALS8, LHFPL2, LITAF, LMOD3, LPP, LRP5, LRRC3B, LRRC73, LRRC8E, LTB4R2, LYPD1, LYPLA2, LYSMD4, LZTS2, MAL2, MALL, MAML2, MAP1LC3A, MAP3K9, MARCKSL1, MASP1, MAT2B, MBNL2, MBOAT2, MC2R, MCU, MED10, METAP1D, MGAM, MIF, MLIP, MMP12, MMP13, MMP3, MMP7, MRM1, MRNIP, MRPL1, MRPL55, MRPS18C, MRPS23, MS4A2, MSH4, MTA3, MTERF1, MUTYH, MVB12B, MYADM, MYH8, MYLK, NAP1L4, NAPG, NAPSA, NAT1, NAXE, NCR2, NDN, NDUFAF1, NEBL, NEDD1, NEK6, NEURL4, NEUROG1, NFAT5, NFE2L3, NFKBIL1, NFRKB, NID2, NIPSNAP3B, NLRP7, NME9, NOLC1, NOTCH4, NOX3, NPFFR1, NR1I3, NR2F2, NUP133, NXF1, NXPH2, OAF, OLFML3, OOSP2, OPN3, OR10G2, OR12D2, OR2J2, OR2M5, OR4F15, OR4K1, OR5V1, OR6C68, OR9A4, OR9I1, OR9Q1, OSGIN1, OTULINL, P4HTM, PACSIN2, PAFAH1B3, PAK5, PANX2, PAPSS2, PAQR6, PAQR8, PARM1, PARVA, PATJ, PCYOX1, PDGFD, PDHA2, PDHX, PDZD7, PDZRN4, PEPD, PER2, PFKFB2, PGAP6, PGM1, PHF19, PHLDB1, PHYHD1, PICALM, PIGB, PKM, PKP4, PLA2G5, PLB1, PLD1, PLEKHA7, PLEKHN1, PLOD1, PLPP7, PLSCR4, PMEPA1, PMP22, POU2AF3, POU2F2, PPBP, PPP1CC, PPP1R1B, PPP1R9A, PPP2CA, PPP3CB, PRAC2, PRELID2, PRL, PRPS1L1, PSMD6, PSMG3, PSMG4, PTP4A3, PTPRB, PTPRC, PTPRR, QPCT, RAB32, RAB34, RAB36, RAB37, RAB3IL1, RAB42, RALGAPB, RALGPS1, RAN, RANBP3L, RAPGEF2, RAPSN, RASSF9, RBFA, RBM14, RBM4, RBP3, RCAN2, REEP3, RESF1, RFX4, RHAG, RHOD, RILP, RIPK1, RNASE9, RNF11, RNF14, ROBO1, RORC, RPRM, RPS6KC1, RREB1, RRM2, RTL1, RTN2, RTN3, RTP3, RWDD3, RXFP1, RXFP4, S100A2, S100A4, S100P, S1PR4, SAA1, SACK1B, SACK1F, SARS1, SCML4, SCN1B, SCP2, SCP2D1, SDE2, SELENOP, SEMA3A, SEMA4B, SEPTIN9, SERINC5, SERPINA10, SERPINC1, SERPINF2, SERPINI2, SF3A3, SFN, SFRP2, SGPP2, SHCBP1, SHISAL2B, SIPA1L3, SIRAL2, SIRPA, SIX3, SLC10A1, SLC12A7, SLC1A5, SLC2A5, SLC2A8, SLC30A1, SLC35D4, SLC36A2, SLC38A1, SLC40A1, SLC41A2, SLC44A3, SLC44A5, SLC51A, SLC5A10, SLC5A7, SLC6A15, SLC7A13, SLCO1B1, SLCO6A1, SLFN13, SLITRK1, SMAD2, SMARCB1, SMIM43, SMURF1, SNED1, SNN, SNUPN, SPATS2, SPG7, SPIB, SPICE1, SPO11, SPOCK3, SPRING1, SPRY4, SPTSSB, SRGAP1, SRP9, SRPK2, SST, ST14, ST3GAL4, ST6GALNAC3, STARD13, STAU2, STEAP3, STRADA, SUB1, SUSD5, SVIL, SYNGR2, SYPL1, SYT13, TACC1, TACR3, TANC1, TAS2R16, TAT, TATDN2, TBC1D12, TBC1D14, TBC1D32, TCIM, TEX2, TEX26, TFAP2A, TFF2, TFF3, TGFB2, THOC6, THRSP, TIMP2, TINAGL1, TLCD3A, TLR1, TM4SF19, TMC2, TMEFF1, TMEM126B, TMEM131L, TMEM168, TMEM174, TMEM181, TMEM196, TMEM256, TMEM26, TMEM39A, TMEM97, TNFAIP6, TNFRSF10A, TNFRSF19, TNS2, TOM1L1, TOP1MT, TP53BP1, TPM1, TRAF1, TRAF2, TRAPPC1, TRIM13, TRIM33, TRIM40, TRIM55, TRIM6-TRIM34, TRIM67, TSGA13, TSPAN14, TSPAN15, TTC33, TTC36, TTK, TTLL10, TTPA, TUBA1B, TUBB, TUBG2, TUG1, TYRO3, UBASH3A, UNC119B, UNC93B1, UNKL, URB2, USH1C, USP4, USP54, VARS2, VEPH1, VPS52, VWA1, WBP1L, WHAMM, XPNPEP1, YAF2, YOD1, ZBTB16, ZBTB18, ZBTB47, ZC3HAV1L, ZCCHC8, ZG16B, ZMYND15, ZNF212, ZNF260, ZNF280A, ZNF366, ZNF572, ZNF681, ZNF695, ZNF710, ZNF768, ZNF777, ZNF782, ZPR1, ZSCAN18
Column: Table_1.xlsx-Supplementary_Table_11-Unnamed_3
Caption: melanoma with anti-PD-1 antibodies (21). The basic information of the datasets is summarized in **Table S1**  Click here for additional data file

Paper: PMC9428591
